Paper: PMC11407776
Source: Rummagene, which extracts columns of genes from supplementary tables. Genes are given as human symbols even where the study used another organism, and not in the table's order.

Column: hep-80-816-s001.docx-0-Hugo_Symbol
Genes (13): SRSF2, ASXL1, CBL, JAK2, GNB1, TP53, BCORL1, TET2, BCOR, SF3B1, U2AF1, PPM1D, DNMT3A
